Paper: PMC11150460
Gene lists read by software from the paper's tables and supplementary files (Rummagene). Names were converted to human gene symbols, whatever the organism studied; row order is not kept.

Column: 41467_2024_49089_MOESM1_ESM.pdf-5-Atom
Genes (5): C5 C3 C2 PSMD1 C4A
